Source: Rummagene, which extracts columns of genes from supplementary tables. Genes are given as human symbols even where the study used another organism, and not in the table's order.

Genes (219): ABLIM1, ADGRB1, ADIPOR2, ANGPT4, ANGPTL3, ANKRD49, ANO1, ANXA1, APC, APOBEC1, ARFGAP3, ATP1B1, ATP2A1, ATP2B1, ATP2B2, ATP6V1C1, AVP, AVPR1A, BAG3, BCL3, BIN1, BTC, C4A, C5AR1, CACHD1, CASQ1, CASQ2, CASR, CCL13, CCN3, CD19, CD38, CD6, CDC50A, CDK17, CHFR, CHMP1B, CHMP7, CHRAC1, CXCL11, CXCL9, CYB5R2, DDX56, DNAJB12, DNAJB2, DNAJC3, DYNC2I1, DYSF, EDEM2, ELOVL2, EMC10, F11R, FEM1A, FOSL1, FOXO4, FZD4, GAL, GIT1, GJC2, GLI3, GML, GNRH1, GOLGA8N, GPER1, GPR20, GPX1, GRIK1, HAUS3, HCRT, HCRTR1, HDAC1, HELT, HGF, HILPDA, HLA-E, HMGB1, HMGCR, HMOX1, HOMER1, HPCA, HPGD, IFI16, IHO1, IL13RA2, IPO5, ITGB2, ITGB8, JPH3, KCNB2, KLHL6, KMT2D, LAMTOR3, LAT, LIMK1, LLPH, LTF, MAGEA3, MAP2K4, MAPK1, MAPK7, MAPK8, MAS1, MGARP, MIF, MRPL38, MTRR, MUC19, MYB, MYBL2, MYH6, NCK1, NDEL1, NDFIP1, NDNF, NEUROG3, NFIC, NKX2-1, NMT1, NUDT19, NWD1, ONECUT1, OVOL2, P2RY1, PACSIN3, PAK1, PAWR, PCGF2, PDCD5, PDZK1, PF4, PHF23, PIK3R3, PLEKHG5, PLSCR1, PPAT, PRKACB, PRKAR2B, PRKCZ, PRL, PSEN1, PSMB3, PSMD2, PTN, PTPRC, PUS7, QRSL1, RAB11B, RACGAP1, RAG1, RASAL3, REG3A, RELL2, RGCC, RGS2, RING1, RNF185, ROBO1, ROBO2, RPA2, RPL17, RPL32, RSL24D1, SCARB1, SCARF1, SCOC, SEC14L1, SELE, SELENOP, SERAC1, SERPINB5, SFN, SFTPD, SGK1, SH3KBP1, SKP1, SLC25A28, SLIRP, SLIT2, SMAD4, SOX11, SOX6, SOX9, SPACA5B, SPN, SPRR1A, SREBF2, SSTR4, ST6GAL2, TACSTD2, TCTA, TGFBR1, TLR1, TLR9, TMEM38A, TMEM38B, TNFRSF11A, TNFRSF4, TNFSF8, TNKS2, TNNI3, TNNT3, TRIM72, TRPM2, TRPV1, TSC2, TTBK1, TXN, UBE2S, UCHL3, USP17L2, VDR, WASHC5, WNT1, WNT10B, WNT3A, ZC3H12A, ZC3H12D, ZFYVE19, ZPR1
Column: bt-30-1-98-supple2.xlsx-GO_BP-Unnamed_584

Genes (217): ACER2, ACER3, ACOD1, ACOXL, ACSS3, ADAM17, ADGRE3, ADIPOR1, AJUBA, AKIRIN1, AKIRIN2, ALPK1, ANK3, ANO1, APEX1, ARF4, ARHGAP22, ARRB2, ATG101, ATG3, ATP1B2, ATP2B3, ATP5F1B, B2M, BARHL2, BAX, BMAL1, BPI, BPNT2, C3, C4B, C6, CALM3, CAPN3, CARD9, CAV2, CCL14, CCNE1, CD14, CD209, CD44, CDC6, CDK5RAP2, CFAP410, CHFR, COL21A1, COPS7B, CRB3, CXCL17, CYB5R1, DAGLA, DLL1, DPEP3, DYNLT1, EIF2AK1, EIF2S2, ENPP7, ESPN, FBXL12, FOXA2, FYCO1, FZD4, FZD6, GBP1, GDF6, GNAI1, GOLGA2, GRIK2, GRIK3, GRIN1, GXYLT1, H2BC12L, HADH, HAND2, HLA-F, HMGB2, HMOX1, HNMT, HOMER3, HPN, HPRT1, HSPA1A, HTRA2, HTT, ID4, IL15, IL21, IL36G, IL38, ITPKB, JAK1, KLF4, KMT2E, LEPROT, LIMK1, LIMS1, LSM10, MAP2, MAP3K12, MAPK3, MAPK8, MCAT, MDM2, MKLN1, MLH1, MMP2, MRPL36, MRPL50, MUL1, MYC, MYH9, MYLK3, MYOCD, MYOD1, MYPN, NCK2, NCKAP1L, NEMF, NFIX, NIN, NOD2, NOS1, NPHP1, NPPB, NR2E1, NTRK1, NUCLEOLIN, OPA1, PACSIN1, PAFAH1B1, PAQR5, PAX2, PCBP2, PCNA, PIGO, PIK3C2A, PIM1, PLA2G2C, PLXNA3, PML, PPP2R1A, PPP2R3B, PRKAR2B, PRKCD, PRKN, PRLR, PROX1, PRPF19, PSMB4, PSMD3, PSMF1, PSRC1, PTK2, PTPN1, PTPN3, RAB3D, RAB8B, RASAL1, RGS3, RHOA, RNF175, RNF2, ROS1, RPA3, RPL18, RPL34, RPLP1, RTN4, RXFP3, SELE, SERPINB9, SFN, SIPA1, SLC44A4, SOCS6, SPACA1, SPARC, SPRR1B, SPTBN2, SRF, SSTR5, TBC1D14, TGFBR2, TLR2, TLX3, TMEM106B, TMEM109, TNFRSF10B, TNFSF18, TNKS, TNXB, TRAT1, TREML4, TRIM37, TRPM5, TRPV1, TSC1, TSG101, TSGA10, TSPOAP1, TTYH1, TYRO3, UBE2D3, UBE2Q1, UFD1, UHRF1, USP9X, VANGL2, WIPF3, WNK1, WNT16, WNT5A, WRAP53, WT1, XCL1, ZCCHC3, ZW10
Column: bt-30-1-98-supple2.xlsx-GO_BP-Unnamed_585

Genes (215): ABR, ACO1, ACP4, ACTA2, AGMO, ANXA1, APOBEC3C, ARHGAP35, ASIC1, ASIC2, ATP1B3, ATP2A2, AURKB, AVPR1A, AVPR2, BBIP1, BBS7, BMP2, BRSK1, BUB3, C3AR1, C5, CA6, CACNA2D4, CALR, CASQ2, CAT, CAV3, CCL15, CCNB1, CCNB3, CD276, CD83, CDK18, CENPQ, CEP97, CFH, CLEC4G, COX16, CX3CL1, CYP26B1, DNAI2, EEF2K, ELAPOR1, EMC10, FERRY3, FLVCR1, FOXA1, FOXP3, FXR2, FZD7, G6PC3, GBP2, GDF15, GNAI2, GPER1, GPI, GPLD1, GPR35, GRB10, GRM4, H3C13, HCRT, HDAC2, HERPUD2, HEXB, HFE, HMX3, HNRNPA1, HOMER1, HRAS, HRC, HSD3B1, HSPA1B, IFIH1, IFNL1, IKBKE, IL18, INPP5J, INPP5K, ITSN1, JAG2, JAK2, KIF27, KIT, KLF4, KLHL21, KMT2D, KREMEN1, LIMD1, LIMK2, LRRC8D, LURAP1, LYN, LYZL6, MAFK, MAPK1, MAPK11, MAPK8, MAPT, MECP2, MKKS, MLLT3, MMP12, MMP14, MRPL34, MRS2, MSGN1, MXI1, MYD88, MYH10, MYPN, NANOS1, NAP1L2, NFKB1, NOP53, NOX5, NPHS1, NPR1, NR1D1, NSUN2, NTSR1, NUCKS1, NUP133, OFD1, OGT, ONECUT1, OPRK1, OTUD5, PAK3, PARD6A, PAX2, PAX4, PCLO, PEA15, PECR, PICALM, PID1, PIGY, PIK3C3, PIK3R4, PITX2, PLA2G3, POLA1, PPA1, PPARD, PRDM2, PRDX2, PRKAG2, PRKAR2B, PRKCE, PRKCH, PRNP, PSEN1, PSMA1, PSMB5, PTEN, PTPN6, RAP2B, RASGRF1, RGS4, RGS8, RNF180, RNF4, RNF8, ROCK1, RPL18A, RPL35A, RPS3, RPS6KB1, RRP7A, SDF4, SELENOT, SELP, SERPINB13, SFRP1, SFTPA2, SHISA2, SLIRP, SMAD7, SORBS2, SPAG16, SPCS3, SPINT1, SPRR2A, SPTBN1, SRC, SRD5A3, SRY, STC1, STMN1, TAF1, TENT5C, TGFBR3, TLR3, TNFRSF10A, TNR, TPM1, TRIM34, TTR, TYRO3, TYROBP, UBE2G2, UBXN11, UCKL1, UEVLD, UPK1B, USP31, USP4, WNT5A, WNT7A, XBP1, YEATS4, ZDHHC22, ZNF706
Column: bt-30-1-98-supple2.xlsx-GO_BP-Unnamed_586

Genes (213): AEN, ALKBH5, ANG, ANGPT1, ANKRD27, ANXA8L1, APAF1, APC, ARHGAP4, ARRB1, ATAD3A, ATP2B4, ATP6V1E1, AURKB, BCL10, BOLA2B, BRPF1, BUB3, C1GALT1, C1QTNF12, C5, C5AR1, CACNA1F, CACNG8, CALR, CAMK2D, CARD9, CARTPT, CASP3, CAV1, CCL19, CCM2, CCNK, CD22, CDC20, CEP89, CEP97, CHD7, CLOCK, CNOT12, COA4, COLEC12, CRACR2A, CRB2, CXCL12, DNAJC3, DROSHA, ENTPD1, ETNK2, EXOC1, FOXA2, FOXO4, FZD4, FZD9, GADD45B, GDF15, GDF5, GLO1, GNAI3, GNL3, GOLGA2, GOLPH3L, GPLD1, GPR37, GRIA1, GRIK3, GRM1, GRM5, GTPBP2, H1-6, H1-7, HAMP, HCRTR1, HFE, HIF1A, HMGA2, HMGB1, HNRNPD, HRG, HSD3B2, HSPA2, ID1, IFNA2, IFNL1, IL17RC, IL33, ILF2, ITGB1BP1, JAK2, KARS1, KDM3A, KIF18A, KRAS, LBR, LEF1, LMNA, LPAR4, MAGEA2, MALRD1, MAPK11, MARK4, MBP, MCTP1, MEN1, MINK1, MMP19, MNDA, MRPL32, MSRB1, MYDGF, MYH11, MYO18B, MYO1C, MYOCD, NAF1, NCK1, NCKAP1L, NEIL1, NFKB2, NHERF1, NKAIN1, NLGN2, NOS1, NPHS1, NPR1, NRCAM, NTF3, NUMB, NUP88, OLAH, OPRM1, OTUB1, OTULIN, PAX5, PAX6, PCK1, PEX1, PHIP, PIGX, PIK3CA, PIK3R3, PINK1, PITX3, PMEPA1, PNPT1, POFUT3, POLD1, PPARG, PPM1F, PRKCA, PRKCI, PROX1, PSMA2, PSMB6, PTH, RAB25, RAD21L1, RAP1A, RARA, RHOH, RNF150, RNF5, RPA1, RPL19, RPL36AL, RPL5, RPS27A, RPUSD3, RTN4IP1, RXRA, SCGB1A1, SEMA3F, SFRP2, SH3GL1, SLC38A5, SMURF1, SNX12, SNX9, SOST, SPIRE2, SPN, SPRR2B, SRC, SRD5A1, STAT1, STK36, STX1A, TBC1D3B, TBX21, TEKT3, TERT, TEX2, TFPI2, TGIF1, TLR4, TLR9, TMEM38B, TOP2B, TOR1B, TPM2, TREM2, TRIP4, TSKS, TXK, UBE2L3, USP1, VAV1, VSX1, WAC, WNT10B, WNT7B, YWHAG, ZNF580
Column: bt-30-1-98-supple2.xlsx-GO_BP-Unnamed_587

Genes (215): ABHD10, ACSBG2, ADGRB1, ADIPOQ, ANGPT1, ANXA1, APCS, APOC1, ARHGAP28, ARRB1, ASAP1, ASIC3, ATP10A, AURKB, AVP, B3GNT9, BAK1, BCL9L, BDNF, BIN1, BIRC2, BLOC1S2, BRCA1, C19orf12, C5AR1, C7, CACNB3, CACNG7, CALCR, CAPN3, CAV2, CBL, CCDC22, CCL21, CCL3L3, CD177, CD1A, CD27, CD40, CD70, CDC14B, CDK5RAP2, CFHR1, CHMP4C, CLDN18, CLN6, CLSPN, CNOT3, CRB2, CRTAM, CTNNBIP1, CUL3, CXCL1, DACT1, DCSTAMP, DEFA1B, DGKE, DUSP22, ECHDC1, ECSIT, EED, ENTPD2, ETNK2, EXO5, FABP9, FERMT3, FGF18, FIGLA, FXYD2, G2E3, GCKR, GMFG, GOLGA2, GOLGB1, GPS1, GRIK4, GRM2, H2BC12L, HAS1, HAVCR2, HCRTR2, HERC5, HES5, HFE, HGF, HMGCR, HNRNPF, HNRNPK, HPS6, HSPA5, ID2, IDH1, IFNK, IL36B, ILF3, JAK3, KCNB2, KCNK2, LCAT, LEP, LLGL2, LRTM1, LTV1, MAD2L1, MAP2K6, MAPK9, MAT2B, MC1R, MCPH1, MDFIC, MED1, MGAT3, MKKS, MNAT1, MOG, MOV10, MRPL11, MYL2, MYLIP, MYOD1, NCAPD2, NCMAP, NDUFAB1, NFKBIA, NHERF1, NOX4, NPM1, NPY2R, NR1H2, NR2F1, NTRK1, NTRK2, NUDT18, NUP98, OXCT1, PAX6, PDP1, PEX6, PIK3CA, PIM1, PKD1, PLA2G10, PLAA, PLPP7, PLSCR3, POLD2, PPP2R3A, PPP2R5A, PRKCA, PRKCG, PRKD1, PRMT1, PTPRC, RASA1, RELN, RHOA, RIN1, RIOK2, RMDN3, RNF149, RNF43, RNF6, RNH1, RPA2, RPL11, RPL21, RPL37, RPS6KA5, RTN4R, SBF1, SEMA5A, SEMA7A, SERPINC1, SETDB2, SFPQ, SH3GL2, SH3PXD2B, SHC1, SIRPG, SLC24A3, SLIT3, SMOC2, SOHLH2, SOX17, SPOCK3, SPRR2D, SRF, STAT3, STX4, SYT3, TBC1D3C, TERF2IP, TH, THADA, TLR5, TLX2, TPM3, TRPC5, TRPV4, TWF1, UBB, UBE2K, UCP2, UNC93B1, UNG, USP7, USP9X, VAV2, VCP, WNT11, WNT3A, WWOX, XBP1, YWHAH, ZBTB7B
Column: bt-30-1-98-supple2.xlsx-GO_BP-Unnamed_588

Genes (212): ABCE1, ACSM5, ADAMTS9, ADIPOQ, ADIPOR1, AGPS, ALKAL2, ANKRD33, ANXA2, APP, ATM, ATP2A1, ATP2A3, ATP8B2, AVPR1A, AZU1, BAX, BCL2, BRAF, BRCA2, BTBD18, BUB1, C6, CA2, CACNG6, CAPN3, CAV3, CBR4, CCL23, CCL3L3, CD1B, CD200, CD28, CD320, CD40LG, CD80, CDC14A, CDKL3, CELSR1, CENPM, CFHR2, COQ8B, CXCR3, DIAPH3, DISP1, DTNBP1, ELOVL2, ENTPD6, EZR, FBXL20, FBXW7, FZR1, GLRA1, GLS, GMNC, GPX1, GRIK5, GRM3, GRN, GSK3A, HAS2, HDAC1, HDGFL3, HECW2, HES1, HGF, HIF1A, HLA-A, HMOX1, HNRNPH1, HOXA2, HOXA5, HRG, HSD11B2, HSPA8, ID4, IFT122, IFT20, IL37, IMPDH1, INPP5K, IQGAP1, ITCH, ITGB1BP1, JUP, KCNAB2, KIF14, KIF2B, KLF4, LAMTOR4, LDLR, LGALS1, LINGO1, LLGL1, LMO3, LURAP1L, MAD2L1, MAP6D1, MAP7D3, MAPK10, MCUR1, MECP2, MGAT5, MIOS, MPL, MRGBP, MRPL9, MSANTD1, MYO1D, MYOD1, MYOG, NANOS3, NFKBIZ, NFYC, NOD2, NOTCH4, NR1H2, NR4A2, NRARP, NRG2, NRIP1, NTF3, NTRK2, OCA2, P2RX3, PAK1, PAX9, PCID2, PDZD11, PEX7, PICALM, PIGW, PIK3CG, PKD2, PLA2G6, PLAA, PLOD3, PLSCR4, POLE, PRDM14, PREX1, PRKCB, PRKD1, PRL, PRSS2, PSMB7, PSMD7, PTGS2, PTPN9, RGMB, RIPK1, RLN2, RND2, RPL22, RPL3, RPL37A, RPL5, RPS7, RRN3, S100A12, SBK2, SCUBE1, SFN, SH3GL3, SHANK3, SLAMF8, SLC22A6, SLC8B1, SMAD3, SMARCA4, SMPD3, SPMAP2, SPRR2E, ST18, STAT6, STXBP1, TCHP, TGFB1, THBS1, TIMM10B, TIPE3, TLR10, TMEM100, TMEM102, TMEM129, TMSB4X, TNFSF4, TPM4, TREM2, TRIM21, TRIM68, TRPC6, TRPM8, TYRO3, UBE2G2, UBE2R2, UBQLN2, USP17L2, VAMP3, VAMP4, VAV1, VCAM1, VEGFA, VIPAS39, WDPCP, XDH, XIAP, ZC4H2, ZFP36, ZNF740, ZNRF3, ZSCAN2
Column: bt-30-1-98-supple2.xlsx-GO_BP-Unnamed_589

Genes (217): ACER2, ACKR3, ACOD1, ACVR1, ADGRB2, ADGRE2, AGAP6, AMIGO1, AMTN, ANGPTL8, ANK2, ANKRD27, ANOS1, APBB1, APH1A, APPL2, ARHGDIA, ARID1A, ARRB2, ATP13A4, ATP2B4, ATP4A, ATR, AVP, BAD, BECN1, BRCA2, BUB1B, C1QA, CA2, CA7, CACNG8, CALM1, CAMK2N2, CCDC136, CCR2, CD1C, CD86, CDC25A, CDCA7L, CDH23, CDK10, CDK5R1, CDKAL1, CEND1, CEP19, CLEC7A, CRADD, CRPPA, CXCL11, CXCL14, DCLRE1B, DEK, DHDDS, DYNAP, DYNC2H1, DYSF, EIF2AK4, ENC1, ENOSF1, ENTPD3, FFAR1, FGGY, FIGLA, FIGNL1, FOXP3, FSCN1, FZD9, GAREM1, GLRX, GMCL1, GPER1, GRAP2, GRIK2, GRIN1, GRM4, GSK3B, H1-7, HACD3, HACE1, HADH, HCK, HERPUD1, HFE, HLA-B, HLA-DRA, HMOX2, HNRNPU, HOXB3, HSD17B2, HSF1, HSP90B1, HSPA5, HSPB1, HSPD1, HTRA2, IFNB1, IL36A, IMPDH2, ITCH, ITGA8, ITSN2, KDM3B, KIR2DL4, KLF10, LAMTOR3, LEP, MAD1L1, MAPK1, MAPK13, MAS1, MEMO1, MIF, MIP, MPIG6B, MRPL1, MYO18A, MYOG, MYPN, NCAM1, NDC1, NDEL1, NEDD9, NGFR, NHERF1, NPM1, NPPA, NRARP, NRXN1, NT5C3A, NTRK3, OXSM, P2RX4, PABPC1, PCID2, PDE2A, PDIA4, PEF1, PELI1, PEX10, PIK3R1, PKP2, POLE2, POMGNT2, PPP1R12A, PPP2R3B, PPP3CA, PRDM1, PRKCD, PRNP, PROX2, PRSS3, PSEN1, PSMA3, PSMB8, PTPN11, PTTG1, PUM1, PYGO2, RAB40AL, RASSF3, RCC2, RDX, RGPD3, RHOC, RIMKLA, RNF125, RNH1, ROCK1, RPL11, RPL23A, RPL38, RPL4, RPS27A, SAA1, SEMA4A, SFTPD, SHCBP1L, SKOR1, SLC11A2, SLC44A2, SLC45A3, SMAD3, SOCS7, SPRR2F, SST, STAT1, STK24, STMN3, STN1, STXBP2, SUPT4H1, TADA2B, TAOK2, TAOK3, TBC1D23, TGFB1I1, TIMM13, TIMMDC1, TMEM79, TNFSF11, TREM1, TRIB2, TRIP13, TRPM4, TRPV4, TSLP, TWIST1, UBE2V2, UBQLN1, VCAM1, VEGFB, VEGFC, VGF, VLDLR, XRCC1, YWHAB
Column: bt-30-1-98-supple2.xlsx-GO_BP-Unnamed_590

Genes (217): ACP3, ADIPOR1, AHI1, AKAP8L, ANGPT1, ANXA3, ANXA5, AOC2, APAF1, APBB1, APBB2, APOA1, APOBR, ARRB2, ATP10D, ATP2A2, ATP2B1, ATP4B, ATP5IF1, ATXN1L, AVPR1A, AXL, BAD, BAG6, BCCIP, BLID, BLM, BLOC1S2, C19orf12, C5AR2, C8A, CACNA1A, CACNG7, CARTPT, CAV2, CCDC187, CCDC22, CCNB1, CCNK, CCR2, CD1D, CD209, CD74, CD80, CDYL, CHFR, CITED1, CLEC7A, CLN6, CLPSL2, COLQ, CPAP, CRLF3, CRTAM, CXCL10, CXCL17, CYP7B1, DCLRE1A, DCP1A, DDR2, DDRGK1, DEGS1, DMRTC2, DNAJA1, EMILIN2, EOGT, EOMES, EZR, FANCL, FLVCR1, FNIP2, GDF3, GDF6, GLRB, GLUD1, GMCL2, GPR149, GPR3, GPS2, GRHL1, GRIN2A, GRM5, GSN, GTPBP1, GZMB, HAS2, HAUS8, HES6, HLA-C, HOXD13, HSF1, HSP90AA1, IDH2, IFT22, KAZALD1, KCNIP4, KCNK6, KLF7, KLHL42, KLKB1, KMT2B, LEF1, LEPR, LHX1, LLPH, LNPK, LOXL2, LZTS2, MAMSTR, MAPK3, MAPK6, MARCO, MCIDAS, MCOLN3, MECP2, MISO1, MLLT1, MSH2, NABP1, NAGK, NEK1, NFKBIZ, NHLH1, NMNAT1, NRG1, NTM, NUCLEOLIN, NUMA1, OGG1, P2RX7, P2RY8, PAK3, PAX8, PDE3A, PDE8A, PDGFC, PEAR1, PEX12, PEX7, PIK3R2, PIN1, PINK1, PLA2G6, PLAC8, PLAG1, PPFIA2, PPP1R12B, PPP1R9B, PPP3CB, PRKAA1, PRTN3, PSMA4, PSMB9, PSMD11, PTK2, PTPN14, RBPJ, RELA, RGS2, RIC8A, RPL23, RPL24, RPL39, RPL5, RPS2, SCD5, SCO1, SELENOI, SEMA6D, SERPINB3, SHANK3, SHH, SLC12A5, SLC22A8, SLC39A8, SMAD7, SNRPA1, SOCS1, SOCS3, SPRR2G, SPSB4, SPTBN5, SSTR1, STAT3, STXBP3, SUPT5H, TBX18, TBX20, TBX22, TERF1, TERF2IP, TGFB2, TIA1, TIMM10, TLR7, TMTC4, TNF, TOLLIP, TRPM1, TRPM2, TSSK3, TTC21B, TYRO3, TYROBP, UBE3A, ULK1, VEGFC, VIL1, VMA22, WAS, WFS1, XCL1, YBX1, YBX3, YTHDF1, YWHAE, ZDHHC13
Column: bt-30-1-98-supple2.xlsx-GO_BP-Unnamed_591

Genes (217): ABCC8, AIDA, ALG10, ANK3, ANKRD13A, ANXA1, APC, APOM, APRT, ATP2A3, ATP2B2, ATXN1L, AUP1, AVPR1B, AZU1, BARD1, BCL10, BCLAF1, BPIFA1, BRSK1, CACNA1B, CACNG6, CALM2, CAMK1, CAMK2D, CARMIL1, CASP8, CASQ1, CCAR1, CCDC88B, CD1E, CD28, CD40LG, CD58, CD86, CDC25B, CDK13, CEACAM1, CENPO, CITED1, CNOT8, CRNKL1, CX3CL1, CXCR5, DDX54, DEGS1, DLL1, DMRTA1, DNAI4, EHD4, ELOVL7, ENTPD5, FNDC4, FOXA2, FZD4, FZD7, GAR1, GDPD2, GFRAL, GLUD2, GPR143, GRIN2B, GRM6, GRN, GSDMA, GSTM2, GSTO1, HDAC4, HECW2, HIPK2, HLA-DPA1, HMGCR, HOXC8, HSP90AB1, HSPA1A, HSPA5, HTR2A, IFI16, IFNK, IKBKG, ILDR1, IMPACT, INS, IRS2, KAT2B, KCNIP2, KIDINS220, KNG1, LAT2, LEP, LHB, LIF, LMNA, LOXL3, LY86, MACC1, MAGEA2, MAGEF1, MAJIN, MAP2K1, MAP3K1, MBP, MIA3, MIEN1, MLLT6, MME, MRPL44, MRPS26, MSX1, MTERF3, MTMR9, MUC1, NAIP, NCK2, NCKAP1L, NDN, NEB, NF2, NHERF1, NHLH2, NUMA1, NUP133, NUP88, OPA1, OR13A1, P2RY1, P2RY12, PALM, PARP14, PBX3, PDCD1, PDCD4, PDE3A, PDE4A, PDGFA, PDXK, PEX13, PID1, PIF1, PIK3R4, PIP, PITX3, PIWIL2, PLCE1, PLXDC1, PLXNA1, PPP1R14A, PPP1R37, PPP2R2D, PPP3CC, PRKCE, PROK2, PSMA5, PSMB10, PSMD12, PSPH, PTEN, PTTG1IP, PYGO2, RC3H2, RELL2, RELN, RET, RGS4, RHOT1, RPL11, RPL26, RPL41, RPS3, RPUSD3, SDCBP, SENP1, SLAMF8, SLC22A13, SLC4A9, SLITRK6, SMAD7, SOD1, SOX6, SPACA1, SPRR3, SSTR2, STAT5B, STIL, STRA8, SUMO1, SUV39H1, TACSTD2, TERF2, TGFBR1, TIAL1, TIFAB, TIMM9, TMPRSS3, TNFAIP3, TOR2A, TRMT10C, TRUB2, TSC1, UBA52, UBE2L6, UBP1, UCHL1, UNC5C, UNG, USP35, USP8, VIL1, VIM, VSNL1, VWC2L, WIPF3, WNT1, WNT5B, YWHAG, ZC4H2, ZNF580
Column: bt-30-1-98-supple2.xlsx-GO_BP-Unnamed_592

Genes (221): ACTB, ACVR1B, ADGRB1, ADIPOQ, AMT, ANAPC2, ANXA2, APLN, APLP1, APOA1, APOBEC3B, ARG1, ARSB, ATCAY, ATIC, ATP2B3, ATP5F1A, ATXN3L, BAX, BMP10, BMP2, BRCC3, CACNA1D, CARD11, CARTPT, CASP2, CASQ2, CCL5, CCND2, CD3D, CDC25C, CDK13, CDK5R1, CENPH, COA3, COL14A1, CXCL12, DELE1, DPH3, EIF2AK3, EIF4A3, EMC10, EPHA10, FBXW7, FGF23, FNDC4, FOXN1, FZD9, FZR1, GLS, GP6, GPER1, GPR35, GPS2, GRIN2C, GRM7, HCLS1, HEXB, HGF, HIF1A, HLA-DPB1, HNF4A, HOXA1, HOXC10, HP, HPGD, HSPA1B, HSPD1, HTR2B, IFI27, IL27RA, INAVA, INPP5D, IRS2, JMJD4, KCNT1, KLF15, KLHL8, KNDC1, LATS1, LEF1, LEPR, LIMK1, LIPA, LMOD3, LPL, MAGEA2, MAGEF1, MAP2K2, MAP3K3, MAPK3, MCM2, MKKS, MMP9, MRPS11, MSH6, MSN, MSX2, MUC2, MYLK2, NCCRP1, NCK1, NDEL1, NECAB2, NEUROG1, NEUROG3, NKTR, NKX2-1, NKX2-2, NR1H2, NSD2, NUP98, OPA1, OR11H12, OR5H6, P2RY2, PAGR1, PAXBP1, PDE4B, PDGFB, PEX14, PFKM, PIGY, PIK3R4, PKD2, PKHD1, PKN2, PLPP1, PML, PPARG, PPP2R1A, PPP3R1, PPT1, PRAM1, PRDM14, PRKAA1, PRKAG2, PRKCA, PRKCG, PRKDC, PRSS8, PSAP, PSMA6, PSMB2, PSMC1, PSMD13, PTAFR, PTGES2, RAET1G, RASAL1, RELL1, RHAG, RIMS2, RIPK2, ROBO1, ROCK2, RPL27, RPL36A, RPL7, RPS6KA1, RPS7, SALL4, SAMD5, SARS2, SETMAR, SH3BP5, SHANK1, SIAH3, SKP1, SLAIN2, SLC11A2, SLC39A5, SLC4A11, SLIRP, SNCA, SOD2, SORBS2, SPCS1, SSNA1, SSTR3, ST14, STAT6, STMND1, STRA8, SUPT20H, SYCE3, SYT3, TAOK2, TBC1D25, TBXT, TCIM, TERT, TESC, TIMM8B, TLR8, TMEM102, TNFAIP6, TRA2B, TRIM46, TRMT2A, TRPV4, TSPO, TTN, TTYH2, TUBAL3, TUBB8, TYW2, UBB, UFSP2, USP46, USP47, VAMP1, VAV2, VCL, VTN, VWC2, WNT10B, WNT5A, YWHAH, ZBTB7B, ZMYND10
Column: bt-30-1-98-supple2.xlsx-GO_BP-Unnamed_593

Genes (216): ABCC8, ABI3, ADIPOR2, AKAP1, ALG1, ALKAL1, ANAPC5, ANGPT2, ANGPT4, ANXA3, ANXA5, APBA1, APBB2, ARG2, ARRDC1, ARSB, ATAD2B, ATG5, ATP2B1, AVPR1A, AVPR1B, AZU1, BARX2, BCL6, BNIP2, BRSK1, CACNA1E, CALM3, CAMP, CASP3, CASR, CATSPER3, CAVIN4, CCL19, CD36, CD74, CDC123, CDC42, CDK5R2, CHAMP1, CHRNA9, CLDN5, CLRN1, CLTRN, COQ10B, CRIM1, CTC1, DIXDC1, DYNAP, DYNLL1, EEF2K, ENTPD4, EPPK1, FBF1, FGFRL1, FIGNL1, FOXJ2, GBF1, GDI1, GLUL, GMNN, GPR179, GPR37, GPX1, GRIK5, GRIN2D, GRM8, GTF2A2, H1-1, HECW2, HHEX, HLA-DQA1, HOMER3, HOXB8, HPGD, HPN, HSPA5, HSPE1, HTR1B, HTR2C, IRF1, JHY, JPH4, KDR, KIF18A, LATS1, LGR4, LHB, LIPC, LLGL1, LRP1, MANBA, MAP2K3, MAP3K12, MAP3K4, MAPK8IP1, MBD5, MDM2, MED1, MEIG1, MOV10, MRPL16, MRPS11, MRPS9, MSX1, MT1HL1, MTHFD1, MUC3A, NANOS3, NDFIP2, NDRG4, NDST2, NEDD4, NEFH, NELFE, NF1, NKX3-1, NNAT, NRG1, NTSR1, OPRD1, OR52E1, OTC, P2RX6, P2RY4, PAK6, PBK, PDE8A, PDGFRA, PDPR, PGD, PHYH, PICK1, PJA2, PKLR, PLA2G6, PLAC8, PLAUR, PLPP2, PMEPA1, POMP, PPP1CC, PRAMEF5, PRKAA2, PRKG1, PRKN, PROC, PSEN1, PSMA7, PSMC2, PSRC1, PTAFR, PTCH1, RB1CC1, RECQL4, RGCC, RGS4, RHCE, RIC1, RIOK3, RNASET2, ROBO2, RPL30, RPL7A, RPLP0, RPS27A, RPS6KA3, RPS6KA6, RPUSD3, RRAGC, RSAD2, RSPO1, RTN4R, SFPQ, SFTPA1, SFXN1, SLA2, SLC1A1, SLCO4C1, SOCS5, SOS1, SSTR4, STIM2, STK24, SYNJ1, TAF1, TFAP4, THADA, THRB, TM9SF2, TMPRSS11E, TNC, TNFRSF1A, TP53INP2, TYROBP, UBC, UBE2K, UPF3B, UTP25, VAMP2, VCP, VEGFA, VPS11, VPS18, VPS37C, WDPCP, WEE2, WNT1, WNT5A, WRAP73, XBP1, YWHAZ, ZC3H8, ZDHHC22, ZFP36L1, ZMIZ1
Column: bt-30-1-98-supple2.xlsx-GO_BP-Unnamed_594

Genes (217): ACTN2, ACTN4, ANAPC7, ANGPT4, APBA2, ARRB2, ATL1, ATP13A4, ATP2B2, ATP2B4, AVPR2, B2M, BORA, BST2, C8B, CARD11, CCDC87, CCL21, CCM2, CCNB2, CCND3, CD38, CD70, CDH26, CHMP5, CHST1, CLEC3B, CLTRN, CUL1, CXCL1, DLL1, DOCK8, DPP10, DPY19L4, DUSP22, ECSCR, EXO1, FHOD3, FIG4, FIGNL2, FZD5, GDA, GDF5, GHSR, GMDS, GMFB, GPCPD1, GPER1, GPR171, GPR65, GRAMD1B, GRB2, GRIN1, GTF2B, HADH, HCRT, HIPK2, HLA-DQA2, HMGN5, HOMER1, HOXC10, HOXD1, HPN, HRH1, HSD3B7, HSPB1, HTR2A, HTR3A, ICAM1, IGF1, IL23A, IRF2, JAM3, KCNK15, KIF16B, KIFC3, KMT2E, KRAS, LAMTOR3, LAT2, LHCGR, LIPE, LLPH, LMX1A, LOXL3, LRFN1, LRP2, MAD2L1, MAGOH, MAOA, MAP2K5, MAP3K15, MAP3K5, MAPK1, MCUR1, MEF2C, MELK, MINDY1, MKKS, MMS19, MRPL11, MT3, MTMR2, MUC4, MYBPC1, MYO3A, MZB1, NAE1, NBDY, NDST1, NEK2, NF2, NFE2L2, NKD1, NKX6-1, NME2, NRXN1, OPA1, OPRK1, OR5H2, OTUD4, OXT, OXTR, P2RY6, PANK4, PAX2, PDE3B, PDE4B, PDXP, PELP1, PGM1, PIK3R1, PINK1, PKM, PLCG2, PLPP3, PPARD, PPFIA3, PPP2R3C, PPP3CA, PRAMEF5, PRAMEF9, PRKAB1, PRKCH, PRKD1, PROX1, PSEN1, PSMB1, PSMC3, PSMF1, PTEN, PTK6, PTTG1IP, RAB11FIP3, RANGRF, REC114, RGMB, RHD, RHOU, RNF123, RNF149, ROCK1, ROCK2, RPL27A, RPL8, RPLP1, RPS7, RTN4IP1, SCAI, SCARB1, SEBOX, SEMG1, SFXN5, SKIL, SLC1A2, SLC30A1, SLC7A2, SMPD3, SOS1, SOX2, SOX8, SSH2, SSTR5, STAR, STAT1, STK39, STOML2, SUMO1, TAF7, TAX1BP3, TEAD2, TFDP1, THY1, TICAM2, TMEM150C, TMPRSS3, TNFRSF1B, TNFSF14, TNKS, TRIP12, TRNAU1AP, UBA5, UBE2K, UPF3A, VAMP7, VANGL2, VASP, VEGFA, VEGFB, WNK1, WNT5A, XBP1, XRN1, YOD1, ZBTB16, ZFP36, ZNF691
Column: bt-30-1-98-supple2.xlsx-GO_BP-Unnamed_595

Genes (222): ABHD17C, ACD, ADAMTS1, ADGRB1, ADGRE2, ALG2, ALKAL2, AMBRA1, ANPEP, APBB1, APLP1, APOE, ARL2, ATP2B3, BECN1, BOK, C3, CA3, CAPN3, CAPRIN2, CASP8AP2, CCNB1, CCNL1, CD36, CD3E, CD40, CDH23, CERS2, CHID1, CIBAR2, CLN6, CLRN1, COMMD9, CRNN, CUL1, CXCL2, DDX41, DET1, DGKI, DOCK7, DYNLL1, EAPP, EIF2AK4, EIF3L, EIF4ENIF1, ENDOU, EPHA6, FADS1, FEZF2, FGF19, GMFB, GMPR, GNB1, GPER1, GPIHBP1, GPS2, GRB7, GRIN2A, GTF2F1, HAND2, HCN2, HCN3, HDAC1, HDAC9, HHEX, HID1, HK1, HLA-DQB1, HOXD1, HOXD3, HPR, HSD17B6, HTR2A, HTR3A, HYAL3, IGF2, IL17RB, IRF3, ITPKC, KCNH6, KDM2B, KIT, KITLG, KLF15, KLF5, KRT1, LHX1, LILRA5, LITAF, LRP5, LRP8, LRRN1, LURAP1L, MANBA, MANF, MAOB, MAP2K6, MAP9, MAPK3, MAPK8IP1, MBL2, MEFV, MIB1, MICAL3, MKNK2, MNS1, MT4, MUC5AC, MVB12A, MYBPC2, MYC, NDUFA13, NF1, NFATC2, NFIL3, NFKBID, NKX2-1, NME2, NMT1, NPEPPS, NR4A3, NRIP1, NRXN2, NSD2, NUCKS1, OPRL1, OR4F21, OR4K5, OXTR, P2RY11, PAGR1, PANX2, PARL, PAX6, PBK, PDE1B, PDE4B, PDGFRB, PELI1, PHF2, PHOX2A, PIK3R2, PINK1, PLA2G1B, PLK1, PPP3CB, PRAMEF10, PRAMEF9, PRCP, PRKAB2, PRKCE, PRKDC, PRMT2, PRMT7, PRRX1, PSAP, PSMC4, PTCH1, PTGDR, RAD21L1, RANBP6, RASAL1, RETN, RFK, RHOG, RIC8A, ROM1, RPL28, RPL9, RPLP2, RTKN, SCARF1, SDC4, SEMA7A, SEMG2, SERPINE1, SET, SFMBT1, SKIC3, SLAMF1, SLC1A3, SLC25A19, SMAD3, SND1, SOCS2, SP100, SS18L2, STAT1, STAT5B, STK40, STOML2, STXBP3, SYK, TANC1, TCIM, TERB1, TET1, TFDP2, TMEM175, TNFRSF11A, TNFRSF1B, TRIM25, TRIM44, TSPY2, UBE2D1, UBE2O, USP28, VCL, VEGFC, VIL1, WDR73, WNT3A, WRAP73, XAF1, XDH, XPO1, YES1, YTHDF2, ZBTB7A, ZNF205, ZNF830, ZSWIM4
Column: bt-30-1-98-supple2.xlsx-GO_BP-Unnamed_596

Genes (215): ACP5, ACSM5, ACVR2A, ADAM17, ADTRP, AKAP6, AKR1C3, AMOTL2, ANGPT1, ANGPT4, ANKHD1, ANO9, AP3B1, APEX1, APOA1, APOA2, ARF6, ARHGAP1, ASXL2, ATP1A2, ATR, BAD, BDKRB1, BMP3, BRSK1, C2CD2L, C3AR1, C3orf38, CACHD1, CACNB1, CAMK2A, CAMSAP3, CAPZA1, CASS4, CBL, CC2D1A, CD3G, CD46, CDC23, CDC73, CFLAR, CHD7, CLEC12B, COA3, COLQ, COPG2, CXCL3, CYREN, DEFB104B, DUSP21, ENPP2, FGF18, FOXL2, FZD5, GNAI2, GNAI3, GNG12, GOLGA2, GPER1, GPT, GRB10, GRIN1, GRIN2B, GTF2H2, HACD4, HCK, HDAC2, HGF, HIC1, HLA-A, HLA-DQB2, HMGB1, HOXD10, HOXD9, HP, HRAS, HTR2B, IARS2, ID1, IFIT3, IGF2, IGF2R, IGSF10, INPP5E, INTS3, IRF4, KCNK15, LCMT1, LIMS1, LINGO1, LMX1B, LRP1, LRRC7, LRRFIP2, LTA, MAGEF1, MAP1A, MAP2K7, MAP3K14, MAP3K5, MAP4, MAP6D1, MAPK3, MEIOC, MID1, MLST8, MLXIPL, MRPL12, MRPS34, MUC6, MYBPC3, MYF5, NCOA1, NFATC4, NFKB1, NFKBID, NIN, NIP7, NLGN4X, NME5, NODAL, NOS1, NR1D1, NTSR1, OPRM1, OR2H2, OR5B3, P2RX7, P2RY8, PACSIN1, PAK1, PDE4D, PDGFB, PEX16, PHKA1, PIAS1, PKD1, PLA2G5, PLEKHF1, PLXNA3, POLR3D, PPA2, PPT1, PRAMEF10, PRKCI, PSMA2, PSMB2, PSMC5, PTEN, PTGER1, PTK7, PUDP, PUM1, RAB3A, RCC2, RELN, RNF103, RNF130, ROBO1, RORA, RPL10, RPL23, RPL29, RSPO3, SAMD4B, SAR1A, SCARB1, SHANK1, SLC12A8, SLC1A5, SLC25A12, SLC25A4, SLC30A10, SLC30A5, SLC35C1, SLC39A8, SLC6A3, SORT1, SOX13, SPATA31C2, SPI1, SRGN, STAT3, STC1, SYN1, SYT1, TAL1, TENT4B, TGFA, TIGD5, TIMELESS, TLR3, TMEM237, TMEM59, TNFSF15, TNKS2, TPR, TREM2, UBE2D2, ULK1, USP29, USP9X, VASP, VEGFA, VMA22, VPS4B, VTN, WARS1, WASF1, WDR33, XBP1, YES1, YWHAB, ZAP70, ZNF703
Column: bt-30-1-98-supple2.xlsx-GO_BP-Unnamed_597

Genes (216): ABCB11, ACOX2, AJUBA, AP3M1, AQP11, ARHGAP4, ARID5B, ARNT, ASAH2, ATAD2, ATP2B4, ATP4A, ATP5F1B, ATP6V0B, ATP6V1D, AUNIP, B2M, BAG4, BAG5, BAP1, BMP4, BMP6, BNC1, BOD1L2, BOLL, BRK1, C4A, CACNB2, CAMK2B, CASK, CASQ1, CASR, CCDC39, CCN1, CCNT1, CD40LG, CDKL3, CDKN2AIP, CENPU, CEP76, CGNL1, CHMP5, CLOCK, CLSPN, COL25A1, CPLANE1, CPTP, CRIPT, DHX34, DISP3, DMAC2, DNAJB9, DPEP3, DYSF, EIF2AK2, ENC1, EPB41L5, EPCAM, ERRFI1, EZR, FFAR4, FGF16, FIS1, GALNT4, GNAQ, GNB3, GRB14, GRB7, GRIN2A, GRIN2C, GRM2, GRP, GTF2H4, HACE1, HAVCR2, HCLS1, HCN2, HDAC7, HES1, HIF1A, HLA-B, HLA-DRA, HMGCR, HOXD10, HPN, HRG, HTR1B, HTR2C, HTR5A, IFNA2, IFNG, IGFBP2, IL17RB, IL33R, IRF5, KAT2B, KLK6, KMT5A, KNG1, LMO2, LPA, MACROH2A1, MAP3K7, MAPK8, MAPKAPK3, MAT1A, MAX, MEF2C, MGAT5, MIER2, MIF, MILR1, MISO1, MRPS12, MUC7, MUL1, MYF6, MYH6, NCKAP1L, NCOA4, NF2, NFE2L2, NFKB2, NOD2, NOS1, NOS2, NOX4, NR1H4, NSFL1C, NUP54, OR51G1, OR9K2, OXT, PDE4D, PDGFRB, PDPK1, PEBP1, PHKA2, PHOX2B, PNPT1, PPP1CA, PPP2R5B, PPT1, PRKAA1, PRKACA, PRKAG1, PRKCG, PSMA5, PSMB3, PSMC6, PSPH, PTGER2, RAB37, RAB3B, RGCC, RIPPLY1, RNF125, ROBO2, ROCK2, ROPN1L, RPL11, RPL31, RPUSD2, RRAD, SAG, SEMA4C, SFRP4, SKP1, SLC1A6, SLC4A7, SLC67A1, SLC9C1, SMG9, SNAI2, SNCA, SNX3, SNX9, SOCS7, SPTBN4, SSBP1, STK3, STK4, STRBP, SYCE3, SYP, SYT13, SYT4, TBL1X, TBX21, TCAP, TENT4B, TGFB1, TIGAR, TLR4, TMEM88, TRIAP1, TRIM21, TRIM59, TRPV6, TWIST1, UBE2D3, UBE4A, USP7, USP9Y, VAMP8, VIL1, WASL, WNT1, WNT4, WNT5A, XKR6, XRCC5, YWHAE, ZBTB16, ZFAND5, ZNF706
Column: bt-30-1-98-supple2.xlsx-GO_BP-Unnamed_598

Genes (213): ACTN4, ADGRB3, AGO2, AIMP2, AKAP8L, ANG, ANXA3, APEH, APOA2, APOA4, APOC3, APOD, APP, ARG1, ATAT1, ATP4A, ATP4B, B4GALT4, BAG2, BCL11A, BDKRB1, C2CD4B, C4B, C8G, CACNB3, CAMK2D, CAPZA2, CARD10, CASQ2, CAV1, CAV2, CCNF, CD247, CD38, CD40, CD47, CDK16, CDK5R1, CEP41, CHD7, CHMP5, CXCR5, DCAF6, DCLRE1C, DDR1, DGAT1, DHX58, DNAJB9, DOK7, EIF4A3, ELOVL3, EPPK1, EVL, EZR, FABP9, FERMT1, FOXA2, GBF1, GHRL, GKAP1, GLDN, GMFG, GNG3, GNL3L, GOLGA6C, GOT1, GPR174, GPRC5B, GPS1, GRIN2B, GRIN2D, GRPR, HIPK2, HLA-C, HLA-DRB1, HMGCR, HPRT1, HPS1, HSD3B1, HTR2B, HYAL2, IFIH1, IGFBP5, IKBKG, IRF7, ITGA8, KCMF1, KCNK18, KLF13, LCK, LGR4, LONP1, LOX, LPL, LRRC7, LTBP3, MAP3K1, MAP3K9, MAPK9, MCM2, MDM2, MGMT, MYB, MYH7, MYH9, NFATC4, NFIB, NFKBIA, NLRP2B, NOG, NOLC1, NOTCH1, NR2E1, NRG1, NRP2, NTF3, NUP37, OR11H2, OXSM, OXTR, P2RX1, PAFAH1B1, PAK5, PARD6B, PAX2, PDGFC, PHKB, PICK1, PMFBP1, POLB, PPFIA1, PPM1A, PPP1R8, PRDX1, PRIM1, PRKAA2, PRKACB, PRKAR2B, PRKD1, PRMT2, PSEN1, PSMB4, PSMD1, PSPN, PTAFR, PTGER4, PTPN3, RAB11A, RAB14, RAB5A, RAB7A, RACGAP1, RAPGEF1, RETN, RETREG1, RHBDF1, RHOJ, RLIM, ROCK1, RPL12, RPL32, RPS2, RRAS, RTP5, RYR1, SAP30L, SERPINB3, SFRP1, SHANK3, SLC1A7, SLC26A6, SLC4A8, SLC7A2, SLITRK6, SMAD1, SOD1, SOX4, SOX8, SPAG9, SPHK2, STAT1, STAT3, STK33, STK4, STMND1, STX18, SULT2B1, SUSD4, SYT1, TACC1, TBX2, TCAF2, TEX14, TLX3, TMEM100, TP53, TRIB2, TSPYL2, TSSK1B, UBA52, UBASH3B, USP37, VLDLR, VPS18, WDPCP, WDR62, WNK2, WNT10B, WNT3A, WNT7A, YWHAG, ZCCHC4, ZP3
Column: bt-30-1-98-supple2.xlsx-GO_BP-Unnamed_599

Genes (212): AFDN, AGPAT3, AKIRIN2, ANXA1, ANXA6, APEX1, APOA2, ARG2, ARHGEF5, ASF1B, ATL1, ATP4B, ATP6V1G2, AURKAIP1, B2M, B4GALT3, BABAM1, BABAM2, BARHL2, BCL7B, BCL9L, BLM, BLMH, BMP5, BMPR2, BTK, C1QTNF12, C1orf35, C5, CAB39, CACNB4, CAMK1, CAMK2G, CAPZB, CAV2, CAV3, CCDC22, CCNA2, CD4, CDA, CDKL5, COP1, COPS7B, CSGALNACT2, DGAT1, ENPP1, FGF23, FOXA1, FRMD5, FZD5, GCM1, GMFG, GORAB, GOT2, GPER1, GPKOW, GPR65, GPS2, GRINA, GRK5, GRM5, GSK3A, GTF2IRD1, GTSE1, GUCA1A, HCRT, HERPUD2, HGF, HLA-DMB, HLA-DRB3, HNRNPU, HRG, HRH1, HSD3B2, IAPP, IFNG, IFT56, IGF1, IGFBP7, IGL, IL23A, IL36G, IMMP2L, IMPACT, ING4, IQGAP1, ISG20, ITM2C, JAM3, JPH4, KIRREL3, KITLG, KLF15, LAMTOR1, LCP2, LRRC61, LTF, MACROH2A1, MAGOHB, MAP2K1, MAP3K10, MAPKAP1, MAPKAPK3, MCM3, MDM2, MDM4, MED4, MEPCE, METTL3, MFF, MRPS28, MT3, MYD88, MYH10, MYH9, NFKB1, NFKB2, NFYB, NLGN2, NOTCH3, NOX4, NPTN, NRP1, NSG2, NTRK1, OPA1, OR4M1, OR51B4, P2RX3, PAX6, PCDH12, PCYOX1L, PDZK1, PHKG1, PLAA, PLPP6, PML, PRIM2, PRKAA1, PRKACA, PRKCE, PRKCQ, PRMT1, PSMB1, PSMB5, PSMD10, PSMD2, PTCH1, PTGFR, PTGIS, PTPN3, PTPN6, QSOX1, RAC2, RBPJ, RELL2, RGPD4, RIOX1, RIPK1, RNF14, ROCK2, RPL13, RPL34, RPS3, RRAD, RYR2, S100A1, SACK1H, SCARB2, SELENOS, SERPINB4, SERPINE1, SESN2, SFN, SGCD, SLC4A3, SMAD2, SNAI1, SOCS5, SOX18, SPATA31A1, SPTBN4, SRC, SRP9, STAT2, STK11, SYT3, SYT4, SYT8, TAF1, TAGLN, TBX6, TNC, TNF, TNIP2, TP53I13, TP73, TRIM5, UBB, UBE2N, UCK1, VIM, VWC2L, WDR11, WDR5B, WNK1, WNT3, WNT7B, WNT9A, YWHAH, ZFAND6, ZNF622
Column: bt-30-1-98-supple2.xlsx-GO_BP-Unnamed_600

Genes (217): AGPAT4, AICDA, ALKBH1, AMIGO3, ANKRA2, ANKRD53, ANKZF1, ANXA2, APC, APOE, ARHGAP5, ARL3, ATP6V0A1, B3GALT4, B4GALT2, BAD, BAK1, BIRC2, C1QC, C5AR1, CALB1, CALCR, CAMK1D, CAND1, CARTPT, CAV3, CCDC136, CCN1, CCNT2, CD47, CD6, CD74, CDC73, CDT1, CEACAM1, CHRNA9, COA3, CRADD, CSDC2, CTDSPL2, CUL1, DDA1, DEK, DENND4C, DTL, DUSP22, FOXA2, FSCN1, FZD6, GHRL, GINS4, GPD1, GPR37, GPX1, GRIN1, GRM6, GSDMD, GSK3B, GUCA1B, HES1, HIF1A, HIP1R, HLA-DOA, HLA-DRB4, HRH2, HS1BP3, HSD11B2, HTT, HYAL1, ICAM1, IFNL1, IGBP1, IGLL1, IHH, ING3, IPO4, ITCH, ITGAL, KCTD21, KIF17, KLF5, KMT2D, KNDC1, LAMTOR2, LEF1, LGMN, LPL, LRP1, LTK, LUC7L2, MACROH2A1, MACROH2A2, MAD2L1BP, MAP3K11, MCM4, MDM4, MGAT3, MICB, MKNK2, MMP9, MT1HL1, MTM1, MYH10, MYH2, MYLK2, MYO10, NCF1, NCOR1, NETO2, NFKBIA, NGFR, NKX3-1, NME5, NOD2, NOG, NOTCH4, NR3C1, NRG1, NRP1, NSG1, NTNG2, NTRK2, NUCKS1, NUDT12, OPA1, OPRK1, OR51B2, OSTN, P2RX4, P2RX7, PAK1, PAX7, PDGFA, PECR, PHKG2, PHPT1, PIH1D1, PITPNM1, PJA1, PKP4, PMM1, POLR3K, POR, PPP1R11, PRELP, PRKAA2, PRKAR1A, PRKCZ, PSAP, PSMB6, PSMD3, PSMF1, PSPN, PTEN, PTPN6, RAB7A, RABL3, RAD21L1, RALB, RMND1, RNF180, RNF212, RPL15, RPL35A, RPS3A, RYR1, RYR3, S100A7, S100A8, S1PR2, SAMD5, SEMA6A, SERPINE1, SERPINF1, SHANK3, SIDT2, SLAMF8, SLC2A4, SLC35E4, SMAD3, SNAI2, SNX17, SNX4, SOX4, STAT1, STAT3, STRN, STX8, SUFU, SYT5, TAL2, TBX15, TICRR, TIMELESS, TMEM208, TNFRSF12A, TNIP2, TPR, TRIB3, TRIM36, TRIM68, TSSK6, UBAC2, UBASH3B, UBC, UBE2V1, USO1, VPS33A, WAS, WNT11, WNT4, WNT5A, XCL2, XDH, YWHAZ, ZCCHC3, ZFP36L1
Column: bt-30-1-98-supple2.xlsx-GO_BP-Unnamed_601

Paper: PMC8724844 (part 110 of 138)
